Paper: PMC11536559
Source: Rummagene, which extracts columns of genes from supplementary tables. Genes are given as human symbols even where the study used another organism, and not in the table's order.

Column: 12911_2024_2716_MOESM1_ESM.xlsx-Sheet1-GeneID
Genes (5): MARCKSL1, RAD51AP1, PSRC1, TUBB, PRC1

Column: 12911_2024_2716_MOESM2_ESM.txt--NFE
Genes (16): LIAS, NLRP3, MTF1, GCSH, GLS, DLAT, DLD, DBT, DLST, ATP7A, ATP7B, SLC31A1, PDHA1, FDX1, LIPT1, PDHB
